Paper: PMC4973854 (part 2 of 2)
Source: Rummagene, which extracts columns of genes from supplementary tables. Genes are given as human symbols even where the study used another organism, and not in the table's order.

Column: PATH-236-278-s007.xlsx-Supp_Table_S2-Supplementary_Table_S2_-_Genes_upregulated_and_downregulated_by_BenSer
Caption: TableS2 Genes upregulated and downregulated by BenSer  Click here for additional data file
Genes (2133): AAR2, AARS1, ABAT, ABCA1, ABCB11, ABCC3, ABCG1, ABHD15, ABHD2, ABHD4, ABI1, ABL1, ABR, ABTB1, ACADVL, ACBD3, ACBD5, ACE, ACER2, ACHE, ACOX1, ACP6, ACSF2, ACSS2, ACTN4, ACTR10, ACTR3C, ACVR1, ACVR1B, ACVR2A, ACYP2, ADAM15, ADAM17, ADAM19, ADAM8, ADAM9, ADAMTS15, ADAR, ADCY1, ADCY6, ADD3, ADGRA3, ADGRF1, ADGRG6, ADGRV1, ADI1, ADIPOR1, ADM2, AFF4, AFTPH, AGBL2, AGBL4, AGGF1, AGO3, AGO4, AGPS, AGR2, AHCYL2, AHNAK2, AHR, AIFM3, AIG1, AK3, AK4, AKAP13, AKAP8L, AKIRIN1, AKR1A1, AKR1C1, AKR1C3, AKR7A2, AKTIP, ALAS1, ALDH3A1, ALDH3A2, ALDOA, ALDOC, ALG2, ALK, ALKBH1, ALPK1, ALS2, AMIGO2, AMMECR1, AMMECR1L, AMPD2, ANG, ANGEL2, ANGPTL2, ANGPTL4, ANK3, ANKRA2, ANKRD17, ANKRD22, ANKRD36C, ANKRD42, ANKRD50, ANKRD65, ANKRD9, ANKS1A, ANKZF1, ANO6, ANOS1, ANXA11, AP3M1, AP4M1, APAF1, APBB2, APC, APLP2, APOBEC3C, APOBEC3D, APOBEC3F, APOBEC3G, APOL2, APOL6, APPBP2, ARB2A, AREL1, ARFGAP3, ARFGEF2, ARHGAP24, ARHGAP26, ARHGAP32, ARHGAP35, ARHGAP42, ARHGEF12, ARHGEF18, ARHGEF2, ARHGEF3, ARHGEF37, ARHGEF40, ARHGEF6, ARID3A, ARID4A, ARID4B, ARID5B, ARK2C, ARL4A, ARL4D, ARL5B, ARL6, ARL6IP5, ARL8A, ARL8B, ARMC9, ARMCX2, ARMCX3, ARMH4, ARNT, ARRB1, ARRDC2, ARRDC3, ARRDC4, ARSA, ARSD, ASAH1, ASAP3, ASB13, ASB7, ASGR1, ASH1L, ASNS, ASPH, ATAD1, ATAD2B, ATF2, ATF4, ATF6, ATF6B, ATG12, ATG13, ATG14, ATG16L1, ATG2B, ATG4D, ATG9A, ATOSA, ATOSB, ATP13A2, ATP13A3, ATP5MC2, ATP6AP1, ATP6AP2, ATP6V0D2, ATP6V0E1, ATP7A, ATP7B, ATP8B1, ATP9A, ATRN, ATRX, ATXN1, ATXN1L, ATXN3, ATXN7, AVL9, B2M, B3GALNT1, B3GALT1, B3GALT4, B3GNT5, B3GNT7, B4GALT3, B4GALT5, BAIAP3, BAZ2B, BBS9, BBX, BCAR3, BCAS3, BCL2L14, BCL2L2, BCL6, BCR, BECN1, BET1, BKGD, BLTP1, BLTP3A, BLVRB, BMERB1, BMF, BMI1, BMP1, BMP3, BMP4, BMPR1A, BMPR1B, BNIP3, BNIP3L, BOD1L1, BRAF, BRD10, BRD2, BRWD1, BSDC1, BTBD3, BTBD7, BTBD9, BTN2A1, BTN3A3, BTRC, BUD31, C11orf16, C1GALT1C1, C1QTNF3, C1orf122, C2CD4A, C2orf68, C2orf72, C3AR1, C3orf62, C5AR1, C5orf15, CA5B, CAB39L, CABLES1, CACFD1, CACNB3, CACUL1, CADM2, CADM4, CADPS2, CALCOCO1, CALCOCO2, CAMK1D, CAMK2D, CAMK2G, CANT1, CAPG, CAPN5, CAPN8, CAPRIN2, CAPS, CARS1, CASD1, CASP7, CAST, CAT, CBFA2T2, CBLB, CBS, CBX4, CBX6, CCDC102B, CCDC117, CCDC142, CCDC146, CCDC149, CCDC174, CCDC85A, CCDC87, CCDC92, CCDC93, CCNA1, CCNG2, CCNJ, CCNJL, CCNT1, CCPG1, CCS, CCSAP, CCSER1, CCT6B, CD160, CD164, CD2BP2, CD55, CD58, CD59, CD63, CDADC1, CDC14A, CDC25B, CDC37L1, CDC42EP4, CDC50A, CDH7, CDIPT, CDK13, CDK19, CDKN1A, CDKN1B, CDKN2B, CDON, CDYL, CEACAM1, CEACAM5, CEBPD, CEBPG, CEMIP, CEMIP2, CEP68, CEPT1, CERS4, CFAP410, CFAP53, CFB, CFDP1, CHAC1, CHD2, CHD6, CHIC1, CHKA, CHLSN, CHMP1B, CHMP5, CHRM3, CHRNA1, CHST11, CHST3, CHST6, CIART, CIITA, CIPC, CITED2, CKAP4, CLASP1, CLCA2, CLCN1, CLCN3, CLDN1, CLDND1, CLEC7A, CLIC4, CLK3, CLN5, CLSTN1, CLSTN3, CLU, CMYA5, CNGA1, CNIH3, CNKSR3, CNNM2, CNNM3, CNNM4, CNOT11, CNST, COL16A1, COL17A1, COL18A1, COL21A1, COL24A1, COL2A1, COL3A1, COL4A5, COL5A2, COL8A1, COLGALT2, COMMD5, COQ10B, CORO2A, COXFA4L2, CP, CPD, CPED1, CPLANE2, CPLX2, CPOX, CPQ, CPT1A, CREB3, CREB3L1, CREB3L4, CREBRF, CREG1, CRELD1, CRIPT, CRNKL1, CROT, CRY2, CRYBG3, CSF1, CSGALNACT2, CSNK1A1, CSNK1D, CSNK1G1, CSRNP2, CSRNP3, CST3, CTHRC1, CTNNA3, CTSA, CTSF, CTTNBP2NL, CXXC1, CYB561D1, CYP27C1, CYP4A22, CYP7B1, CYREN, CYSTM1, CYTH1, CYTH3, DACT1, DAD1, DAG1, DAPK2, DBT, DCAF10, DCAF11, DCHS2, DCP1A, DCTN5, DCUN1D3, DDIT3, DDIT4, DDX17, DDX5, DEF8, DEGS2, DENND11, DENND1B, DENND4C, DENND6B, DESI2, DGCR2, DGKA, DGKQ, DHRS3, DHRS7, DHRSX, DIPK2A, DISP1, DKK1, DLG3, DLG5, DLL4, DMGDH, DMRTA1, DMXL1, DNAH10, DNAH8, DNAJA1, DNAJB1, DNAJB12, DNAJB2, DNAJB4, DNAJB9, DNAJC16, DNAJC3, DNAL4, DNASE2, DNPEP, DNTTIP1, DOK4, DPP8, DPY19L1, DPYSL2, DPYSL4, DQX1, DRAM1, DRC9, DSC2, DSC3, DST, DSTYK, DTX3L, DUSP15, DUSP3, DUSP4, DUSP6, DYM, DYNC1LI2, DYRK1A, DYRK2, EBF1, EDARADD, EDEM2, EDEM3, EDNRA, EEIG1, EFCAB14, EFNA1, EFNA4, EFNB3, EGLN1, EHD3, EIF2AK3, EIF2S2, EIF4EBP1, ELAPOR2, ELF1, ELF2, ELF3, ELFN2, ELMO2, ELMOD3, EMC3, EML5, EML6, EN1, ENC1, ENO2, ENTPD4, ENTPD6, EPB41, EPB41L1, EPB41L4B, EPC2, EPHA4, EPHB4, EPHB6, EPHX1, EPS8, ERAP1, ERAP2, ERBB2, ERBB4, ERGIC3, ERICH5, ERLEC1, ERN1, ERO1A, ERO1B, ERP44, ESCO1, ETFDH, ETV1, ETV6, EXOC4, EXOC8, EXT2, EYS, EZH1, F11R, F2RL1, FAAH2, FAHD2A, FAM114A1, FAM117B, FAM120C, FAM131B, FAM135A, FAM13A, FAM13B, FAM162A, FAM167A, FAM171B, FAM177B, FAM20A, FAM219B, FAM220A, FAM234A, FAM3A, FAM53B, FAM78A, FANK1, FAT1, FBLN2, FBXL17, FBXL20, FBXO2, FBXO30, FBXO32, FBXO33, FBXO42, FBXO44, FCGR1A, FCGRT, FEM1B, FER1L6, FFAR4, FGF13, FGFRL1, FHIP2A, FIBCD1, FIP1L1, FKBP14, FLOT1, FN1, FNDC3A, FNDC3B, FNIP1, FOLH1, FOS, FOSL2, FOXA1, FOXN3, FOXO3, FOXO3B, FOXO4, FOXP1, FOXQ1, FRAT1, FRK, FRMD6, FRRS1, FRY, FSCN2, FSIP2, FSTL1, FSTL4, FTH1, FTL, FUCA1, FXR2, FYB1, FYCO1, FYRD1, FZD1, FZD3, FZD6, FZD7, G0S2, GAB1, GABARAPL1, GABPB2, GALNT1, GALNT10, GALNT2, GALNT7, GAPVD1, GAREM1, GARIN5A, GARRE1, GATC, GBA1, GBA2, GBP3, GBP4, GCC1, GCNT2, GCNT3, GCNT4, GDAP2, GDE1, GDF15, GDPD1, GINM1, GJB2, GLB1, GLCE, GLDN, GLG1, GLMP, GLP2R, GLRX, GLS, GNA14, GNAI1, GNG2, GNG5, GNG7, GNPDA2, GNPTG, GNS, GOLGA3, GOLGB1, GOLM1, GOLPH3, GOLPH3L, GORASP1, GP6, GPAM, GPATCH2L, GPATCH3, GPBP1, GPBP1L1, GPD1L, GPR108, GPR137B, GPR153, GPR155, GPR37, GPR39, GPR78, GPRASP3, GPRC5C, GPT2, GPX2, GPX3, GPX8, GRAMD4, GRB10, GRIK2, GRIN3B, GRIPAP1, GRK2, GRN, GRPEL2, GSN, GSR, GSTK1, GSTM2, GSTM3, GSTT1, GTF2B, GTF2I, GTF2IRD2, GTPBP2, GUCA1B, H1-6, H2AC6, H4C4, HACD2, HACL2, HAGH, HAPSTR1, HAX1, HBP1, HDAC5, HDAC9, HEBP2, HECTD3, HERPUD1, HEXB, HFE, HIF1AN, HINT3, HIPK2, HIPK3, HIVEP2, HLA-A, HLA-B, HLA-C, HLA-DMA, HLA-E, HLCS, HLF, HMBOX1, HMOX1, HNF4G, HOOK3, HOXA13, HPGD, HS6ST1, HSD17B11, HSD17B13, HSD17B14, HSD17B2, HSD3B7, HSDL1, HSPA13, HSPA1A, HSPA1B, HSPA6, HSPH1, HTR7, HVCN1, HYCC2, ICE1, IDO1, IFI35, IFI44L, IFITM1, IFITM10, IFNAR1, IFNGR2, IFT140, IFTAP, IGBP1, IGF2BP3, IGFBP6, IGSF22, IL13RA1, IL17RA, IL17RD, IL20RA, IL20RB, IL33, ILRUN, ING4, INKA2, INPP4A, INPP5A, INPP5K, INPPL1, INSR, INTS15, IP6K2, IPMK, IPO8, IQCE, IRAK2, IRF1, IRF2, IRF2BPL, IRF3, ISG20, ISLR2, IST1, ITFG1, ITGA1, ITGA10, ITGA2, ITGA3, ITGA5, ITGAV, ITGB3, ITGB5, ITPKC, ITPR1, ITPRIPL2, JAG1, JAK1, JAK2, JDP2, JMJD1C, JMY, KANK1, KANSL3, KAT6B, KAZALD1, KCMF1, KCNC3, KCNJ2, KCNK13, KCNN4, KCNT2, KCTD1, KCTD11, KCTD16, KCTD2, KCTD20, KDM2A, KDM3A, KDM4A, KDM4B, KDM4C, KDM5A, KDM5B, KDM7A, KHDC4, KHNYN, KIAA0232, KIAA0319L, KIAA0513, KIAA0753, KIAA2013, KIDINS220, KIF13A, KIF3B, KIF3C, KIF5C, KIF7, KIRREL1, KISS1, KIZ, KLC4, KLF12, KLF13, KLF3, KLF4, KLF5, KLHDC10, KLHDC2, KLHDC8B, KLHDC9, KLHL2, KLHL20, KLHL24, KLHL25, KLHL28, KLHL3, KLHL36, KLHL42, KLHL7, KMT2E, KMT5B, KPNA5, KRABD4, KRT19, KRT37, LAMA3, LAMA4, LAMB2, LAMC1, LAMC2, LAMP2, LAMTOR3, LAMTOR4, LARP6, LDAF1, LDB1, LEMD2, LGALS3BP, LGMN, LGR4, LGR5, LHPP, LHX9, LIMD1, LMAN1, LMAN2, LMAN2L, LMBR1L, LMF1, LMX1B, LNPEP, LONP2, LONRF1, LOXL1, LPAR3, LPAR6, LPP, LRATD1, LRMDA, LRP10, LRP11, LRP1B, LRP5, LRP6, LRPAP1, LRRC27, LRRC31, LRRC8A, LSM14A, LTBP2, LTBR, LURAP1L, LUZP2, LY6G5C, LYPD3, LYPLA2, LYSMD1, LYSMD3, LYST, MAB21L1, MACROD1, MACROD2, MAD1L1, MADD, MAF1, MAFF, MAFG, MAFK, MAGED1, MAGED2, MAGI1, MALL, MALT1, MAML2, MAML3, MAN1A2, MAN1B1, MAN1C1, MAN2A1, MAN2B1, MAN2B2, MAN2C1, MANBA, MANSC1, MANSC4, MAP3K10, MAP3K2, MAP3K5, MAP3K7, MAP3K8, MAP4K3, MAP4K5, MAPK10, MAPK14, MAPRE3, MARCKSL1, MARF1, MARK3, MAT2A, MAU2, MBD1, MBD5, MBIP, MBNL2, MBOAT2, MBP, MCF2L, MCL1, MCOLN1, MCTP1, MCTP2, MDFIC, MDK, ME1, MECOM, MED13, MED14, MED17, MED18, MED19, MED20, MED23, MED29, MEGF8, MEIS2, METTL18, METTL25, METTL25B, METTL4, MEX3C, MFAP3, MFAP3L, MFHAS1, MGAT1, MGAT4B, MIA2, MIA3, MIB2, MICAL2, MID2, MIER1, MIER3, MILR1, MINAR1, MINDY1, MINDY2, MKNK2, MKRN1, MKX, MLLT3, MLPH, MMP1, MMP11, MMP13, MMP14, MMP16, MMP28, MMRN2, MNMIP1, MOB3C, MOGS, MORC3, MOSPD2, MOV10, MOXD1, MPZL1, MPZL3, MR1, MS4A7, MSL1, MST1R, MT-ND2, MT-ND5, MT-ND6, MTHFD2, MTHFR, MTMR2, MTMR3, MUC15, MUC5AC, MUL1, MVP, MX1, MX2, MXD4, MXI1, MYCL, MYL4, MYLIP, MYLK4, MYO1D, MYOF, MYOM1, MZF1, N4BP1, N4BP2L2, NAA30, NAAA, NAALADL2, NADK2, NADSYN1, NAIF1, NARF, NBEA, NBPF3, NBR1, NCKIPSD, NCOA1, NCOA3, NCOA4, NCOA7, NCSTN, NDEL1, NDFIP1, NDRG1, NEBL, NECAP2, NECTIN2, NEDD9, NEK9, NEO1, NET1, NEU1, NFAM1, NFE2L1, NFE2L2, NFE2L3, NFIL3, NFKBIA, NGFR, NHS, NINJ1, NIPAL2, NISCH, NMNAT2, NOA1, NOX5, NPC2, NPEPPS, NPM2, NPR2, NPTN, NPTXR, NPY2R, NQO1, NR1D2, NR1H2, NR2F1, NR3C1, NRBF2, NRP1, NSD1, NSMCE3, NT5C2, NT5E, NTN4, NTNG2, NUAK1, NUDT4, NUFIP2, NUMA1, NUPR1, NUTM2D, NWD1, NXF1, NXPE2, OAS1, OAS2, OASL, OGA, OGT, OMA1, OPN3, OPRL1, OPTN, OR2L13, ORAI3, ORMDL3, OS9, OSBPL10, OSBPL1A, OSCP1, OSER1, OSGIN1, OSMR, OST4, OSTM1, OTUD1, OTUD5, OTUD7B, OTULINL, OXR1, OXSM, P2RY1, P2RY6, P4HA1, P4HA2, P4HB, P4HTM, PACRG, PACSIN2, PAFAH2, PAM, PAN2, PANK1, PANK3, PAPOLG, PAPSS1, PAPSS2, PARD3B, PARP10, PARP14, PARP4, PAX6, PBX1, PBXIP1, PCBD1, PCBP3, PCDH9, PCDHB2, PCDHB5, PCDHGA11, PCDHGA8, PCED1A, PCK2, PCLO, PCMTD1, PCMTD2, PCSK1N, PCYOX1, PDCD7, PDE10A, PDE4D, PDE5A, PDGFD, PDK4, PDLIM5, PDSS2, PER1, PEX11A, PEX13, PEX19, PEX6, PFKFB3, PFKFB4, PFKL, PGAP3, PGAP6, PGBD2, PGCKA1, PGK1, PGM1, PGM2L1, PGPEP1, PHACTR3, PHAF1, PHF1, PHF10, PHF21A, PHGDH, PHLDA1, PHLDA3, PHLPP1, PI4KB, PIAS3, PIBF1, PIGN, PIGV, PIK3C2B, PIK3C3, PIK3R3, PIKFYVE, PIP4P1, PIP5KL1, PIR, PITPNM1, PKDCC, PKIA, PKIB, PKM, PKN2, PLA1A, PLA2G10, PLA2G15, PLA2G7, PLA2R1, PLAAT4, PLAC8, PLAC9, PLAG1, PLAUR, PLB1, PLCD1, PLCH2, PLCL1, PLD1, PLD3, PLEKHA1, PLEKHA3, PLEKHA8, PLEKHF2, PLEKHH3, PLEKHM1, PLIN2, PLIN4, PLOD1, PLOD2, PLRG1, PLSCR1, PLXDC2, PLXNA4, PLXNB1, PLXNB2, PMAIP1, PMEPA1, PNCK, PNPLA4, PNPLA8, PNRC1, PODNL1, POFUT2, POFUT3, POFUT4, POGLUT1, POLN, POR, PORCN, POU5F1B, PPARA, PPARG, PPCS, PPIC, PPL, PPM1B, PPM1H, PPM1J, PPM1M, PPME1, PPP1R12B, PPP1R15B, PPP1R16A, PPP1R37, PPP1R3F, PPP2R1B, PPP2R3A, PPP2R5A, PPP2R5B, PPP3CA, PPP4R3B, PPP6R2, PPT2, PRDM4, PRDX1, PREPL, PRICKLE4, PRKAA2, PRKAB1, PRKD2, PROC, PROS1, PRR14, PRR15, PRR4, PRRC1, PRSS1, PRSS23, PRSS3, PRSS35, PRUNE1, PSAP, PSAT1, PSKH1, PSMB9, PSPH, PTAR1, PTEN, PTGFR, PTPN13, PTPN14, PTPN21, PTPN4, PTPN6, PTPRA, PTPRD, PTPRJ, PTPRK, PTPRM, PTPRN2, PTPRU, PTTG1IP, PUM1, PUS3, PXDC1, PXDN, PXK, PXYLP1, PYGB, QRICH2, QSOX1, RAB11FIP5, RAB12, RAB20, RAB22A, RAB27B, RAB33B, RAB3D, RAB3GAP1, RAB43, RAB8B, RABEP2, RABGAP1, RAD9A, RAI14, RAI2, RALGAPA2, RALGDS, RALGPS1, RAPGEF2, RASD1, RB1CC1, RBCK1, RBM23, RBM4B, RBMS1, RBMXL1, RBP4, RBSN, RC3H1, RC3H2, RCBTB1, RCBTB2, RCN1, RDH10, REG4, RESF1, REST, RETREG3, RETSAT, REXO2, RGL1, RGL2, RGS14, RGS2, RHBDD1, RHBDD3, RHOF, RIC1, RICTOR, RILP, RIMBP3, RIMKLA, RIPK1, RIT1, RLF, RMND5A, RNASET2, RND3, RNF10, RNF103, RNF115, RNF122, RNF123, RNF125, RNF13, RNF135, RNF139, RNF144B, RNF145, RNF146, RNF149, RNF150, RNF170, RNF19A, RNF19B, RNF216, RNF217, RNF24, RNF38, RNF41, RO60, ROBO1, ROCK1, ROR1, RP2, RPAP2, RPS6KA2, RPS6KA6, RPS6KC1, RRAGB, RRM2B, RSAD2, RSBN1, RSPH3, RSRP1, RTCA, RUFY2, RWDD2A, RXRA, RXRB, S100A16, S100A4, S100A6, S100P, S1PR2, SALL2, SAMD12, SAMD8, SAMTOR, SARAF, SATB1, SAV1, SBF1, SC5D, SCAMP1, SCAMP3, SCARA5, SCARB2, SCGB3A2, SCN2A, SCN8A, SCNM1, SCNN1B, SCNN1G, SCRN1, SDF2, SDR16C5, SEC11C, SEC22B, SEC24C, SEC24D, SEC31A, SEC61A1, SECISBP2L, SEL1L, SEL1L3, SELENBP1, SELENOM, SEMA3D, SEMA4C, SEMA4F, SEMA5A, SEMA6D, SERGEF, SERINC1, SERPINB5, SERPINE2, SERPINH1, SERPINI1, SERTAD1, SERTAD3, SESN2, SESN3, SESTD1, SEZ6L2, SFN, SFXN3, SGMS1, SGMS2, SGPL1, SGSM2, SGSM3, SH3BGRL, SHC4, SHFL, SHH, SHISA3, SHISA4, SHISA5, SHMT2, SHROOM3, SIAH1, SIAH2, SIGLEC16, SIK2, SIKE1, SIM2, SIRT2, SIRT5, SIX4, SKIL, SLC10A7, SLC11A2, SLC12A2, SLC12A6, SLC16A14, SLC16A5, SLC16A9, SLC17A5, SLC1A1, SLC1A3, SLC1A4, SLC1A5, SLC20A1, SLC22A23, SLC25A16, SLC25A36, SLC25A38, SLC25A42, SLC26A11, SLC27A1, SLC27A3, SLC2A1, SLC2A12, SLC2A13, SLC2A8, SLC30A4, SLC30A7, SLC31A1, SLC33A1, SLC33A2, SLC35A1, SLC35D1, SLC35D2, SLC35E1, SLC35E2B, SLC35F3, SLC35F5, SLC37A1, SLC37A3, SLC38A1, SLC38A2, SLC39A11, SLC39A7, SLC3A2, SLC43A2, SLC45A3, SLC49A4, SLC4A11, SLC4A4, SLC50A1, SLC5A1, SLC66A2, SLC67A2, SLC6A16, SLC6A9, SLC7A11, SLC9A7, SLC9A9, SLCO1B3, SLCO1C1, SLCO4A1, SLITRK6, SLK, SLMAP, SLU7, SMAD1, SMAD5, SMAD6, SMAD7, SMAD9, SMAGP, SMAP1, SMG5, SMIM14, SMOX, SMPD1, SMPDL3A, SMTNL1, SNAP23, SNPH, SNTB1, SNX13, SNX18, SNX19, SNX30, SNX33, SOCS5, SOCS6, SOCS7, SORCS2, SORL1, SORT1, SOS1, SOS2, SOX4, SP100, SPAG4, SPARC, SPATS2L, SPDEF, SPECC1L, SPINT2, SPIRE1, SPIRE2, SPPL2A, SPR, SPRED2, SPRING1, SPRYD3, SPTBN1, SPTBN2, SPTLC1, SPTLC2, SPTLC3, SQSTM1, SRD5A1, SRD5A3, SRGAP2B, SS18, SSC5D, SSUH2, ST3GAL4, ST6GAL1, ST6GAL2, ST6GALNAC2, ST7, STARD10, STAT2, STAT6, STAU1, STAU2, STC2, STEAP2, STIM2, STK32A, STK38, STK38L, STK39, STON1, STON2, STOX1, STRADB, STS, STX5, STX8, STXBP5, SUCO, SUMF1, SUSD1, SYF2, SYT17, SYT9, SYTL2, TACR2, TANK, TAP1, TAPBP, TARS1, TAS2R14, TAS2R46, TAX1BP1, TBC1D14, TBC1D16, TBC1D20, TBC1D5, TBC1D9B, TBCC, TBCEL, TBCK, TBKBP1, TBL2, TBX4, TCF12, TCIRG1, TCP10L, TCP11L2, TDRD6, TECPR2, TEF, TENM1, TENM4, TENT2, TENT5C, TEP1, TERF2IP, TES, TESK2, TET2, TFF1, TFF2, TFF3, TFG, TGIF1, TGOLN2, THAP3, THRB, TIAM1, TIGD6, TIMP1, TINAGL1, TIPARP, TK2, TLCD4, TLDC2, TLE1, TLE4, TLL1, TLR3, TLX2, TM7SF2, TM7SF3, TM9SF4, TMBIM1, TMC6, TMCC3, TMCO4, TMED10, TMED4, TMED5, TMEM117, TMEM127, TMEM129, TMEM131, TMEM131L, TMEM132A, TMEM134, TMEM150A, TMEM156, TMEM165, TMEM167B, TMEM179B, TMEM181, TMEM184C, TMEM205, TMEM217, TMEM229B, TMEM245, TMEM248, TMEM25, TMEM268, TMEM38A, TMEM39A, TMEM45A, TMEM45B, TMEM50A, TMEM50B, TMEM59, TMEM63B, TMEM86A, TMEM87A, TMEM87B, TMF1, TMPRSS2, TMPRSS3, TMTC1, TMTC2, TNFAIP1, TNFAIP8, TNFRSF14, TNFRSF1A, TNFRSF1B, TNFRSF21, TNFSF10, TNFSF4, TNIP1, TNK1, TNKS, TNRC6B, TOB1, TOB2, TOGARAM1, TOM1, TOX4, TP53I13, TP53INP1, TPBG, TPM2, TPO, TPPP, TPRA1, TPRG1L, TPRN, TPST1, TRADD, TRAF4, TRAFD1, TRAPPC6A, TRAPPC6B, TREX1, TRIB2, TRIB3, TRIM2, TRIM31, TRIM32, TRIM38, TRIM4, TRIM62, TRIM68, TRIM69, TRIM73, TRIM8, TRIM9, TRIQK, TRPM4, TRPM7, TSC1, TSC2, TSC22D1, TSC22D3, TSC22D4, TSHZ1, TSKU, TSLIG2, TSPAN11, TSPAN15, TSPAN3, TSPAN31, TSPOAP1, TSPYL1, TSPYL2, TSTD3P, TTBK2, TTC14, TTC17, TTC21B, TTC23, TTC3, TTC6, TTC9, TTC9C, TUBA1A, TUBB2A, TUBE1, TUSC2, TWSG1, TXLNB, TXNDC15, TXNDC17, TXNIP, UBA7, UBALD2, UBAP1, UBC, UBE2D1, UBE2H, UBE2J1, UBE2L6, UBE2R2, UBFD1, UBN1, UBN2, UBR2, UBR3, UBXN4, UFC1, UGDH, UGT1A6, UHRF2, UNC119, UNC13B, UNC50, UNC79, USO1, USP18, USP28, USP3, USP30, USP46, USP54, USP6NL, UST, UTP14C, UVRAG, VEGFA, VEGFC, VGLL4, VHL, VIPAS39, VMA22, VMAC, VMP1, VPS13D, VPS26C, VPS33A, VPS36, VPS37D, VPS39, VPS41, VPS45, VPS54, VPS72, VPS8, VPS9D1, VSIG10, VSIG10L, VSIG8, VSIR, VTI1A, VWA7, WASHC3, WASL, WBP1L, WDR45, WDR45B, WDR48, WDR54, WDSUB1, WDTC1, WFDC10B, WFDC13, WFDC3, WHR1, WIPI1, WIPI2, WLS, WNK4, WNT11, WSB1, WWC3, WWTR1, XAF1, XBP1, XKR8, XPNPEP1, XPO1, XPOT, XXYLT1, YAP1, YARS1, YEATS2, YIPF1, YIPF2, YIPF3, YIPF5, YPEL1, YPEL2, YPEL3, YPEL5, YTHDC1, ZBED5, ZBED6, ZBED8L, ZBTB12, ZBTB17, ZBTB20, ZBTB34, ZBTB41, ZBTB5, ZBTB6, ZBTB7C, ZC3H11A, ZC3H12A, ZC3H6, ZCCHC2, ZCCHC24, ZCCHC8, ZDHHC11B, ZDHHC3, ZDHHC5, ZDHHC7, ZDHHC9, ZER1, ZFAND5, ZFP14, ZFYVE28, ZG16B, ZKSCAN1, ZKSCAN3, ZKSCAN5, ZMYM2, ZMYM4, ZMYM5, ZMYND11, ZNF12, ZNF134, ZNF140, ZNF148, ZNF160, ZNF184, ZNF207, ZNF217, ZNF227, ZNF24, ZNF248, ZNF251, ZNF254, ZNF263, ZNF281, ZNF322, ZNF329, ZNF365, ZNF37A, ZNF385D, ZNF395, ZNF396, ZNF397, ZNF398, ZNF419, ZNF420, ZNF426, ZNF432, ZNF436, ZNF44, ZNF441, ZNF442, ZNF471, ZNF487, ZNF503, ZNF510, ZNF525, ZNF532, ZNF548, ZNF550, ZNF579, ZNF605, ZNF609, ZNF613, ZNF615, ZNF616, ZNF622, ZNF627, ZNF644, ZNF652, ZNF654, ZNF664, ZNF691, ZNF713, ZNF74, ZNF740, ZNF75D, ZNF804A, ZNF805, ZNF827, ZNF84, ZNF844, ZNF845, ZNF852, ZNF860, ZNF862, ZNF91, ZNFX1, ZNRF2, ZP3, ZRANB1, ZSCAN2, ZSCAN29, ZSCAN31, ZSWIM8, ZXDB, ZYG11B, ZYX, ZZZ3

Column: PATH-236-278-s007.xlsx-Supp_Table_S2-Unnamed_6
Caption: TableS2 Genes upregulated and downregulated by BenSer  Click here for additional data file
Genes (1689): A1CF, AACS, AADAT, ABCB7, ABCB8, ABCE1, ABHD11, ABHD14B, ABL2, ABRACL, ABRAXAS1, ACACA, ACACB, ACADM, ACAT1, ACAT2, ACIN1, ACMSD, ACO2, ACOT7, ACP7, ACSBG1, ACSM3, ACTB, ACTG2, ACTL6A, ACTR2, ACY1, ADAM11, ADAM23, ADAMTS1, ADAMTS16, ADAMTS6, ADARB1, ADAT1, ADGRL3, ADK, ADPRHL1, ADSS2, AEN, AFG3L2, AGAP6, AGBL3, AGER, AHCTF1, AHCY, AIFM1, AKR1E2, AKT3, ALDH1B1, ALDH1L2, ALKBH6, ALMS1, ALYREF, AMACR, AMT, ANAPC1, ANAPC13, ANAPC15, ANAPC7, ANKRD13A, ANKRD18B, ANKRD33B, ANLN, ANO1, ANP32A, ANP32E, ANXA3, AOX1, AP1S3, AP3D1, AP4B1, APEX1, APIP, APOBEC3B, APOO, APRT, AQP1, ARF1, ARFRP1, ARHGAP1, ARHGAP11B, ARHGAP22, ARHGDIA, ARHGDIB, ARHGEF17, ARHGEF26, ARID3B, ARL14, ARL17A, ARMC6, ARPC3, ARPC5L, ARPP19, ASAH2, ASF1B, ASIC1, ASL, ASRGL1, ATAD2, ATAD3A, ATAD3B, ATAD5, ATF7IP2, ATG16L2, ATIC, ATOX1, ATP11C, ATP1A3, ATP23, ATP5F1B, ATP5F1D, ATP5MG, ATP5MJ, ATP5PF, ATPSCKMT, ATR, ATRIP, AUNIP, AURKAIP1, AURKB, AVIL, AXL, AZIN1, BAG1, BAIAP2, BANF1, BARD1, BASP1, BATF3, BAX, BAZ1A, BBS10, BCAN, BCAS2, BCCIP, BCHE, BCKDHA, BCL2A1, BCLAF1, BCS1L, BHLHA15, BLM, BLVRA, BMP2K, BMS1, BOLA2B, BOLA3, BOP1, BORCS7, BORCS8, BRCA1, BRCA2, BRCC3, BRD9, BRI3BP, BRIP1, BRIX1, BTF3, BTK, BTNL9, BUD13, BYSL, BZW2, C10orf143, C12orf75, C19orf73, C1QBP, C1orf105, C1orf162, C1orf53, C20orf144, C4orf46, C5orf34, C6orf52, C9orf40, C9orf72, CACNG8, CACYBP, CAD, CARS2, CASP8AP2, CAV1, CAV2, CAVIN2, CBR4, CBX3, CBX5, CC2D2A, CCBE1, CCDC12, CCDC134, CCDC137, CCDC138, CCDC14, CCDC15, CCDC150, CCDC18, CCDC34, CCDC39, CCDC62, CCDC66, CCDC80, CCDC86, CCDC97, CCDC9B, CCIN, CCM2, CCN1, CCNB1IP1, CCNE2, CCP110, CCRL2, CCSER2, CCT2, CCT5, CCT6A, CCT7, CCT8, CD274, CD302, CDC25A, CDC37, CDC45, CDC6, CDC7, CDCA5, CDCA7, CDCA8, CDK1, CDK10, CDK11B, CDK2, CDK4, CDK5RAP2, CDKL1, CDKL3, CDKN3, CDT1, CEBPZ, CEL, CENATAC, CENPH, CENPI, CENPK, CENPM, CENPN, CENPO, CENPU, CENPW, CEP135, CEP152, CEP290, CEP295, CEP72, CEP78, CEP89, CFAP300, CFAP58, CHAF1A, CHAF1B, CHCHD4, CHD1L, CHEK1, CHI3L2, CHMP3, CHORDC1, CHRNA7, CHTF18, CHTOP, CIMAP3, CIMIP2B, CIP2A, CIRBP, CISD3, CIT, CKAP2L, CLASRP, CLMB, CLN6, CLNS1A, CLSPN, CLUH, CMC2, CMIP, CMSS1, CNBP, CNDP2, CNFN, CNN3, CNTN2, COASY, COL12A1, COL9A2, COMTD1, COPS6, COQ2, COQ3, COQ7, CORO1A, CORO1C, COX15, COX5A, COX6C, COX7B2, COX8A, CPA4, CPEB1, CPM, CREM, CRISPLD2, CRYGS, CS, CSE1L, CSF3, CSKMT, CSMD3, CTF1, CTNNAL1, CTPS1, CTTN, CTXN1, CUTC, CUZD1, CXCL6, CXCR4, CYC1, CYCS, CYP24A1, CYP2U1, CYP46A1, DAP3, DARS2, DAZAP1, DBF4, DCLRE1B, DCUN1D5, DDN, DDX1, DDX10, DDX21, DDX39A, DDX42, DDX46, DDX51, DDX54, DDX55, DDX56, DECR1, DECR2, DEK, DENND1A, DENND3, DENR, DEPDC4, DERA, DHCR7, DHDDS, DHFR, DHH, DHODH, DHTKD1, DHX33, DHX36, DHX37, DHX9, DIAPH1, DIAPH3, DKC1, DKK3, DKKL1, DLAT, DLD, DLST, DLX1, DMAC2L, DMKN, DNA2, DNAAF10, DNAAF3, DNAAF5, DNAH2, DNAJA3, DNAJC10, DNAJC11, DNAJC28, DNAJC9, DNM1, DNMT1, DNTTIP2, DONSON, DPH2, DPH5, DPM3, DPY19L3, DRG2, DROSHA, DSCC1, DSEL, DSN1, DTL, DTNA, DUS4L, DUSP2, DUSP9, DUT, DYNC1H1, DYNC2H1, DYNLL2, DZIP3, E2F2, E2F8, EBAG9, EBNA1BP2, EBP, ECPAS, EEA1, EEF1A2, EEF1B2, EEF2, EFHD2, EHD1, EHHADH, EIF1AX, EIF2A, EIF2B3, EIF2S3, EIF3A, EIF3B, EIF3C, EIF3E, EIF3H, EIF3I, EIF3J, EIF3K, EIF4G1, EIF4H, EIF5A, EIF5B, ELAC1, ELAVL1, ELFN1, ELOC, ELOVL6, EMC9, EME1, EMP2, ENOSF1, EOMES, EPB41L2, EPB41L3, EPG5, EPHX2, EPS15L1, ERCC8, EREG, ERMARD, ERVMER34-1, ESCO2, ESF1, ESM1, ESPL1, ESR2, ETAA1, ETF1, ETFB, ETS1, ETS2, EWSR1, EXO1, EXOSC2, EXOSC5, EXOSC6, EXOSC9, EZH2, FABP5, FAM111A, FAM111B, FAM131C, FAM133B, FAM161A, FAM184A, FAM20C, FAM217A, FAM222A, FAM86B1, FAM89A, FANCA, FANCB, FANCD2, FANCD2OS, FANCE, FANCI, FAR2, FARSA, FARSB, FASN, FASTKD1, FASTKD2, FASTKD3, FBL, FBXL6, FBXO36, FBXO4, FBXO9, FBXW8, FCMR, FDPS, FEN1, FER, FGF1, FGF5, FGFR4, FH, FIGNL1, FILIP1L, FKBP3, FKBP5, FLNC, FMC1-LUC7L2, FMN2, FN3KRP, FOXK2, FOXM1, FOXRED1, FRMD4A, FSTL3, FUOM, FUS, FXN, GALE, GALNT18, GALNT9, GAR1, GAREM2, GART, GAS2L1, GCSH, GDAP1, GEMIN4, GEMIN5, GEN1, GFM1, GFUS, GGCT, GHITM, GINS1, GINS2, GINS3, GINS4, GLDC, GLI2, GLO1, GLRX3, GLTPD2, GLYCTK, GMNN, GMPS, GNAQ, GNAZ, GNB1, GNB2, GNB4, GNB5, GNG11, GNL3, GNL3L, GNPNAT1, GOT2, GPATCH4, GPD2, GPM6B, GPR156, GPR183, GPR3, GPR4, GPR75, GRAMD1B, GREM1, GSDMC, GSDME, GSE1, GSPT1, GSTA4, GSTCD, GSTO1, GSTZ1, GTF2A1, GTF2A2, GTF2H3, GTF2H5, GTPBP3, GTPBP4, GTPBP8, H1-2, H1-3, H1-4, H2AC11, H2AC12, H2AC13, H2AC14, H2AC16, H2AC20, H2AC21, H2AC4, H2AC8, H2AX, H2AZ1, H2AZ2, H2BC11, H2BC12, H2BC13, H2BC14, H2BC15, H2BC17, H2BC18, H2BC21, H2BC26, H2BC3, H2BC9, H3C1, H3C10, H3C13, H3C2, H3C3, H3C4, H3C6, H3C7, H4C1, H4C11, H4C16, H4C2, H4C3, H4C5, H4C8, HACD1, HACD4, HADH, HASPIN, HAT1, HAUS2, HAUS4, HAUS7, HAUS8, HBEGF, HDAC2, HDDC2, HDGFL3, HDIP1, HEATR1, HEATR3, HELLS, HIRIP3, HLX, HMBS, HMCES, HMGB1, HMGCS1, HMGN5, HMSD, HNRNPA1, HNRNPA2B1, HNRNPA3, HNRNPAB, HNRNPC, HNRNPD, HNRNPH1, HNRNPH3, HNRNPM, HNRNPR, HNRNPU, HNRNPUL1, HOXB5, HPRT1, HROB, HSDL2, HSP90AB1, HSPA8, HSPA9, HSPBP1, HSPD1, IARS2, IDH3A, IDH3B, IDI1, IDNK, IFT88, IL12A, IL18R1, IL31RA, IL33R, IL6R, ILF2, ILF3, IMMT, IMP4, IMPACT, INSIG1, INTS7, IPO11, IPO9, IQCB1, IQCC, IQGAP1, IQGAP3, ISOC1, ITGB1BP1, ITGB1BP2, ITPA, ITPR3, JADE1, JMJD7, JRKL, JUN, KARS1, KAT5, KATNAL2, KBTBD8, KCNMB3, KCNU1, KCTD3, KDELR2, KDM8, KHDRBS1, KHSRP, KIAA1586, KIAA1755, KIF18B, KIF23, KIF24, KIF4A, KIFC3, KLB, KLF16, KLF2, KLF6, KLHDC4, KNTC1, KPNB1, KRI1, KRT10, KRT6B, KRT75, KRTAP2-3, KRTAP4-16, KRTAP4-9, LAMC3, LAPTM4B, LARP1, LARP4B, LAS1L, LBR, LCMT2, LCP1, LCTL, LDHAL6B, LDHB, LDLR, LDLRAD3, LETM1, LHX2, LIAT1, LIG1, LIG3, LIMS2, LIN9, LMNB1, LOXL3, LPGAT1, LRFN1, LRP8, LRPPRC, LRR1, LRRC38, LRRC4, LRRFIP2, LSM3, LTV1, LUC7L, LY6G5B, LYAR, LYPD6, LYRM2, LYRM7, MACF1, MAD2L1, MAEA, MAGEF1, MAGEH1, MAGOH, MAGOHB, MAK16, MAP3K14, MAP3K6, MAP6D1, MAP7D3, MAPDA, MAPRE1, MARCHF2, MASTL, MBLAC2, MBNL3, MCAM, MCCC2, MCM10, MCM2, MCM3, MCM4, MCM5, MCM6, MCM7, MCM8, MCMBP, MCUR1, MDC1, MDH2, MDM4, MDN1, ME2, MED1, MELK, MEST, METAP1, METAP2, METTL13, METTL21A, METTL8, MFSD2A, MGME1, MICOS10, MICU2, MIS18A, MKI67, MKKS, MKNK1, MLH1, MMAB, MMP24OS, MMS22L, MNS1, MPHOSPH10, MPP3, MRE11, MRFAP1, MRM1, MRM2, MRPL11, MRPL12, MRPL16, MRPL19, MRPL20, MRPL21, MRPL22, MRPL23, MRPL27, MRPL3, MRPL33, MRPL37, MRPL42, MRPL52, MRPL57, MRPL58, MRPL9, MRPS14, MRPS15, MRPS18B, MRPS2, MRPS21, MRPS24, MRPS25, MRPS27, MRPS28, MRPS9, MRRF, MRTO4, MSH2, MSH3, MSH5, MSH6, MSLN, MSMO1, MSS51, MSTO1, MTCL1, MTDH, MTERF2, MTFMT, MTFP1, MTFR2, MTHFD2L, MTMR1, MTR, MTRFR, MTRR, MTURN, MTX2, MUC2, MVK, MYADM, MYBBP1A, MYBL1, MYBL2, MYH10, MYH9, MYL5, MYL9, MYO19, MYO1G, MYO7B, MZT1, NAA15, NAA25, NAA38, NAA50, NABP1, NAP1L1, NAPRT, NASP, NAT10, NAV3, NBN, NBPF14, NBPF15, NCAPD2, NCAPD3, NCAPG, NCAPG2, NCAPH, NCF2, NDC1, NDUFA6, NDUFAB1, NDUFAF4, NDUFAF8, NDUFB3, NDUFB9, NDUFC1, NDUFS1, NDUFS6, NEB, NEDD4L, NEIL3, NES, NFIC, NFX1, NHLRC2, NIFK, NINL, NIP7, NIT2, NKTR, NLE1, NLN, NLRC3, NLRC4, NLRP9, NME1-NME2, NMU, NOB1, NOC2L, NOC3L, NOC4L, NOL10, NOL12, NOL6, NOL8, NOL9, NOLC1, NOM1, NOP14, NOP16, NOP2, NOP56, NOP58, NOSTRIN, NOTCH1, NPM1, NR4A1, NRDC, NRGN, NRK, NRM, NSD2, NSDHL, NSUN2, NT5DC1, NTAQ1, NTMT1, NUCLEOLIN, NUDC, NUDCD1, NUDT15, NUDT21, NUDT8, NUF2, NUP107, NUP153, NUP155, NUP188, NUP205, NUP214, NUP35, NUP37, NUP62, OARD1, OGDH, OGDHL, OGN, OLA1, OMG, OPA1, OR2W3, ORAI1, ORC1, ORC5, ORC6, OSGEP, OTUB2, OXA1L, OXCT1, PA2G4, PABIR2, PABPC1, PABPC4, PABPN1, PACRGL, PAICS, PAK1IP1, PALB2, PALLD, PAM16, PANK2, PAPOLA, PAQR4, PARP1, PARP11, PARP2, PARPBP, PASK, PBK, PCBP2, PCCB, PCGF6, PCLAF, PCNA, PCNT, PDAP1, PDCD11, PDCD1LG2, PDCD5, PDCL3, PDE1C, PDE2A, PDHA1, PDLIM2, PDSS1, PEAR1, PEBP1, PEG10, PERM1, PEX26, PEX39, PFAS, PFDN6, PFKFB1, PFKM, PFN4, PGD, PHB2, PHKG1, PI4K2B, PIDD1, PIGF, PIGM, PIGW, PIGX, PIK3CD, PIP5K1A, PITPNA, PJVK, PKD1L2, PKHD1L1, PKMYT1, PKP1, PKP4, PLAA, PLCH1, PLCXD1, PLEKHD1, PLGRKT, PLK4, PLP2, PLPPR5, PLTP, PM20D2, PMM2, PMPCA, PNKP, PNN, PNO1, PNPO, PNPT1, POC5, POLA1, POLA2, POLD1, POLD2, POLD3, POLE, POLE2, POLE3, POLM, POLQ, POLR1B, POLR1E, POLR3B, POLR3K, POMZP3, POU5F1B, PPA1, PPARGC1B, PPAT, PPCDC, PPIA, PPIF, PPIG, PPM1G, PPP1CC, PPP2R3B, PPP3R1, PPP4R1, PPP5C, PPRC1, PRDX3, PRIM1, PRIM2, PRIMPOL, PRKACA, PRMT5, PRP4K, PRPF19, PRPF31, PRPF38A, PRPF4, PRPF8, PRPS1, PRPS2, PRR11, PRSS12, PRTFDC1, PSEN2, PSG4, PSG5, PSG9, PSMB7, PSMC3, PSMC3IP, PSMC5, PSMD11, PSMD12, PSMD13, PSMD2, PSMD5, PSME3, PSMG1, PSMG3, PSPC1, PTBP1, PTCD2, PTCD3, PTDSS1, PTGES2, PTGES3, PTPN11, PTRH2, PUM3, PUS1, PUS7, PUS7L, PVR, PWP1, PWP2, PXMP2, PYCR3, QDPR, QTRT1, QTRT2, RAB27A, RAB3A, RABGGTB, RABIF, RABL3, RAD18, RAD21, RAD23A, RAD51, RAD51AP1, RAD51D, RAD54B, RAD54L, RADIL, RAET1E, RAN, RANBP1, RAP1GAP2, RAP2C, RAPGEF3, RASGRP1, RASSF2, RBBP4, RBBP6, RBBP8, RBL1, RBM14, RBM17, RBM19, RBM28, RBM3, RBP7, RBX1, RCC1, RECQL4, REEP6, RELCH, RELL1, RELN, REM2, RFC2, RFC3, RFC4, RFC5, RFLNB, RFT1, RFTN1, RFWD3, RFX2, RFX7, RHD, RHNO1, RHOT2, RIBC2, RIDA, RIF1, RIOK1, RIOX2, RMDN1, RMI1, RMI2, RMND1, RNF157, RNF26, RP1, RPA1, RPA3, RPAP1, RPAP3, RPF2, RPGR, RPGRIP1L, RPL10, RPL12, RPL14, RPL21, RPL22, RPL22L1, RPL24, RPL26L1, RPL27A, RPL34, RPL35, RPL36A, RPL38, RPL4, RPL5, RPL6, RPL8, RPLP0, RPLP1, RPLP2, RPP25, RPP40, RPS12, RPS13, RPS16, RPS2, RPS20, RPS21, RPS23, RPS26, RPS27A, RPS8, RPSA, RRM1, RRM2, RRP1, RRP12, RRP15, RRP1B, RRP7A, RRP9, RRS1, RSL1D1, RTN4IP1, RTTN, RUMY1, RUSC2, RUVBL1, S1PR5, SAAL1, SAC3D1, SACS, SAFB2, SAMD15, SAMD5, SAMSN1, SANBR, SARS2, SART3, SASS6, SCARB1, SCFD2, SCG5, SCML1, SDHA, SDHAF3, SDHAF4, SEC23B, SEH1L, SELENOP, SEMA3B, SEPHS1, SEPHS2, SEPTIN11, SERBP1, SERPINE1, SET, SETD9, SETMAR, SF1, SF3B2, SFSWAP, SFXN2, SGK1, SGK3, SGO1, SGPP2, SGSH, SH2D2A, SHCBP1, SHOX2, SIGMAR1, SIX2, SKA2, SKA3, SLBP, SLC16A4, SLC16A7, SLC19A1, SLC22A13, SLC23A2, SLC25A10, SLC25A13, SLC25A19, SLC25A3, SLC25A40, SLC25A5, SLC25A6, SLC26A2, SLC28A2, SLC29A1, SLC35A4, SLC35E3, SLC36A3, SLC36A4, SLC37A4, SLC39A10, SLC39A4, SLC39A8, SLC43A3, SLC4A8, SLC9A8, SLF1, SLFNL1, SLIRP, SLX9, SMARCA4, SMARCD1, SMC1A, SMC2, SMC3, SMC4, SMIM11, SMIM30, SMIM7, SMN1, SMNDC1, SMPD4, SMYD2, SNAPC4, SNCG, SNF8, SNRNP200, SNRNP25, SNRNP70, SNRPA, SNRPA1, SNRPC, SNRPD1, SNRPD3, SNRPF, SNRPG, SNX10, SNX5, SOAT1, SORD, SPA17, SPAG1, SPAG5, SPATA33, SPC24, SPC25, SPCS3, SPDYE3, SPDYE6, SPRYD4, SPRYD7, SQLE, SRBD1, SREBF1, SRM, SRP72, SRRM1, SRRT, SRSF1, SRSF10, SRSF2, SRSF6, SRSF7, SSR3, SSRP1, SSX2IP, ST3GAL6, STARD13, STARD4, STIL, STKLD1, STPG1, STPG4, STRADA, STRAP, STT3B, STXBP1, STXBP5L, SUB1, SUCLG1, SUCLG2, SUPT16H, SURF2, SYCP3, SYNCRIP, SYNE3, SYNPO, SYT3, TACC3, TADA2A, TAF15, TAF1B, TAF1D, TAF5, TAGLN, TAGLN3, TAP2, TARDBP, TARS2, TAS2R50, TASOR, TASOR2, TATDN1, TBC1D1, TBCD, TBCE, TBL3, TBX1, TBX22, TBXA2R, TCEA1, TCEAL3, TCEAL8, TCERG1, TCF7, TCHP, TCOF1, TCP1, TCP11, TCTA, TEAD4, TELO2, TENT5B, TEX261, TFAM, TFAP2C, TFAP4, THRAP3, THUMPD2, THUMPD3, TIAL1, TICRR, TIGAR, TIMELESS, TIMM10, TIMM13, TIMM17A, TIMM21, TIMM44, TIMM8A, TIMM9, TIPIN, TK1, TLN2, TM6SF1, TMA16, TMEM138, TMEM14B, TMEM154, TMEM171, TMEM192, TMEM200B, TMEM201, TMEM33, TMEM38B, TMEM69, TMEM97, TMPO, TNC, TNS1, TOE1, TOMM20, TOMM22, TOMM40, TOMM5, TONSL, TOP1, TOP1MT, TOPBP1, TPCN2, TPH2, TPM3, TRA2A, TRA2B, TRAF5, TRAM1L1, TRAP1, TRDMT1, TRIM24, TRIM54, TRIM58, TRIM66, TRIP13, TRMT1, TRMT10A, TRMT10C, TRMT2B, TRMT5, TRMT6, TRNT1, TROAP, TRPM2, TSACC, TSEN2, TSLIG3A, TSLIG3B, TSN, TSPYL5, TSR1, TTC12, TTC27, TTC7B, TTPAL, TUBA1B, TUBB4A, TUBB6, TUBG1, TUBGCP3, TUBGCP5, TXN, TXN2, TYMS, U2AF1, U2SURP, UAP1, UBAP2L, UBASH3B, UBE2I, UBE2J2, UBE2T, UBQLN1, UBXN8, UCHL5, UCK2, UHRF1, UNC13D, UNG, UQCC5, UQCR11, UQCRFS1, UQCRH, URB1, URB2, USB1, USF2, USP1, USP14, USP21, USP5, USP51, USP7, UTP11, UTP15, UTP18, UTP20, UTP4, UVSSA, VARS1, VASH2, VAV2, VBP1, VDAC2, VKORC1L1, VPS35L, VSIG2, WARS2, WBP11, WDHD1, WDR12, WDR18, WDR3, WDR31, WDR33, WDR4, WDR41, WDR43, WDR5B, WDR62, WDR75, WDR76, WDR77, XDH, XPO5, XRCC2, XTBD1, YBX1, YEATS4, YTHDC2, YWHAB, YWHAE, YY2, ZBED3, ZBTB2, ZBTB24, ZC3H15, ZC3H4, ZC3H7A, ZMYND8, ZNF132, ZNF215, ZNF22, ZNF239, ZNF280C, ZNF318, ZNF326, ZNF335, ZNF33B, ZNF367, ZNF438, ZNF462, ZNF507, ZNF587B, ZNF692, ZNF695, ZNF714, ZNF724, ZNF726, ZNF736, ZNF77, ZNF784, ZNF850, ZRANB2, ZSCAN12, ZWINT
